Paper: PMC5739787
Gene lists read by software from the paper's tables and supplementary files (Rummagene). Names were converted to human gene symbols, whatever the organism studied; row order is not kept.

Column: oncotarget-08-106948-s004.docx-0-Gene
Caption: cancer mutation databases and algorithms for computational prediction of functional impact of variants (see **Supplementary Information**)
Genes (34): ASXL1, ATRX, CALR, CBL, DNMT3A, EPOR, ETV6, EZH2, FLT3, GATA1, HRAS, IDH1, IDH2, JAK2, KDM6A, KIT, KMT2A, KRAS, MPL, NRAS, PHF6, PRPF40B, PTEN, RUNX1, SF1, SF3A1, SF3B1, SH2B3, SRSF2, TET2, TP53, U2AF1, VHL, ZRSR2

Column: oncotarget-08-106948-s002.xls-Hoja1-Gene
Caption: (SNVs) and/or deletions/insertions (indels) were identified by NGS in 78 of 84 patients (93%) (**Supplementary Table 1**)
Genes (27): ASXL1, ATRX, CALR, CBL, DNMT3A, ETV6, EZH2, FLT3, IDH1, IDH2, JAK2, KIT, KMT2A, KRAS, MPL, NRAS, PHF6, PRPF40B, RUNX1, SF3A1, SF3B1, SH2B3, SRSF2, TET2, TP53, U2AF1, ZRSR2
